Paper: PMC11181901
Gene lists read by software from the paper's tables and supplementary files (Rummagene). Names were converted to human gene symbols, whatever the organism studied; row order is not kept.

Column: MCO2-5-e617-s001.pdf-2-Marker
Genes (10): CCR4, CCR6, CD19, CD27, CD38, CD4, CXCR3, CXCR5, IL7R, NCAM1

Column: MCO2-5-e617-s001.pdf-4-Marker
Genes (10): CD4, CD44, CXCR5, FAS, FOXP3, IL17A, IL4, PTPRC, SDC1, SELL
